Paper: PMC7326236
Source: Rummagene, which extracts columns of genes from supplementary tables. Genes are given as human symbols even where the study used another organism, and not in the table's order.

Column: pone.0234566.s004.xlsx-S3_Table-Unnamed_2
Caption: GO annotations of the generated data set were compiled from different resources (**S3 Table**)  Genes listed in different gene ontologies.(XLSX)  Click here for additional data file
Genes (641): PDK2, RBPMS, GPX7, MT3, GTF2I, MT-ND2, RORA, TGFB1, MPV17L, NDUFA13, NDUFS4, ATRN, GCH1, KLRK1, CCR7, SIRT1, PTX3, CFLAR, SFTPD, KDM6B, CRP, APOE, LCN2, EPX, SRXN1, IFI6, SOD3, MDM2, HDAC6, PPARGC1A, XRCC1, RWDD1, STX2, AIF1, TNFAIP3, ERCC6L2, JUN, GGT7, KRT1, GSS, OSGIN2, HYAL1, GNAI2, MBL2, BID, PRCP, AKT1, RAD52, MT-ND5, NME5, PARP1, DNAJC15, RNF112, CYP1A1, GRB2, NOX1, SESN2, SRC, PPARGC1B, CCL5, ETV5, DHFR, MAPK8, PRKD1, CD177, PCGF2, MAPK9, PNPT1, CD36, KLF2, NONO, PLIN5, PRDX1, SESN1, ALOX12, TLR4, PRODH, CCNA2, COQ7, TXNRD1, ATP2A2, GPX6, NDUFAF2, PDK3, PGK1, HDAC2, EDN1, TXN, ERO1A, GSR, TRAP1, KCNA5, SETX, GSKIP, CX3CR1, ERCC2, MYEF2, MMP2, SLC25A23, ALKBH1, PTGIS, VCP, MT-CYB, APOA4, HBG1, MT-ATP6, TRPA1, CDK2, NAPRT, ACOD1, ACE2, RNF41, HAO1, DUOX1, NNT, MT-ND6, CYBA, PRKRA, MAPT, ANXA1, CYCS, CAV1, SESN3, MGST1, ITGAM, STK26, PAWR, HSPB1, NCF1, IL1B, ZNF205, NUPR1, PDE12, ARG2, MYOG, CYB5R4, ATOX1, STC2, SP1, TLR2, NOS3, ALKBH2, BTK, APP, BNIP3, NME8, MTR, THBS1, LEP, ABCD1, PINK1, ALB, BMAL1, FOXO1, SH3PXD2B, MB, MAOB, RFK, KHSRP, ADGRB1, HBE1, STK25, ROCK2, BTG1, SLC25A33, LDHA, OXSR1, EGLN1, BRCA1, MICB, HSP90AB1, TAT, HMOX1, ERCC1, SELENOS, NFE2L2, ETFDH, TRAF2, TRPV1, CA3, UCP1, SOD2, PDK4, PARL, RGS14, CHRNA4, MGST3, PDGFRA, IL18RAP, DGKK, CAPN2, ATG7, HSP90AA1, CD47, PRDX3, VAV1, TXN2, TAFA4, BCO2, HBD, MT-ND4, SLC18A2, PNKP, MMP9, MELK, SHPK, P4HB, NDUFA12, CDK1, ACP5, PSAP, STAU1, NDUFS8, XDH, FOS, PSIP1, C19orf12, MAP1LC3A, BIRC2, RBM11, ACOX2, HGF, IMMP2L, CLN8, ARNT, PRKAA2, GLA, GCLM, NFE2L1, RAC2, RGN, TTN, CTNS, INS, HSPA1B, BAK1, FABP1, G6PD, MAP3K5, GLS2, IL6, CCN1, HSF1, AK4, MSRB3, RNF7, NUDT2, UCP3, FER, PML, DNM2, HNRNPD, EPHX2, PRDX6, CASP3, DRD5, FOXO3, AGTR2, FPR2, PDGFRB, COX4I2, TUSC2, ATP5IF1, GPR37L1, SUOX, ALKBH3, NQO2, GATA4, SELENON, GPX2, ENDOG, MGAT3, LIAS, TMEM106A, NOS1AP, TPO, DDAH1, EIF6, TLR6, PRKAA1, LPO, MSRA, NDUFA6, HYAL2, DPEP1, WNT1, MEAK7, STK24, ASS1, GPX8, ANKRD2, CRYAB, RAC1, TWIST1, CBX8, NET1, SIRT3, CRK, ADIPOQ, OXR1, OSER1, BRF2, STAR, GLRX2, GBF1, F2RL1, CCN6, FBXW7, PREX1, RELA, TICAM1, RIPK1, ABCC2, PMAIP1, SLC6A5, ERCC8, ABL1, CYBB, NUDT15, PXDNL, AGXT2, MCTP1, AOX1, MPV17, NQO1, STOX1, KPNA4, NOXA1, BECN1, PXN, TP53INP1, UBQLN1, INAVA, BAD, PYCR2, IPCEF1, IFNG, STAT3, TMEM161A, PTK2B, MAPK14, STK17A, SIRT2, SLC7A11, VDAC1, MYB, SFPQ, CLU, TP53, TFAP2A, PPIF, ATF4, ZNF277, SGK3, PDK1, MT-CO2, GNAO1, SGK2, MMP3, HIF1A, BCR, ANGPTL7, SNCA, EGFR, HBZ, AQP1, RHOA, STOML2, CD38, TNF, SMAD3, DUOXA2, IDH1, HP, HMOX2, MAPK7, INSR, MAPK1, PTGS1, PRR5L, BAG5, PRKCD, CAMKK2, GCHFR, NDUFB4, HNRNPM, HBQ1, GCLC, DIABLO, AGTR1, GPX3, TIGAR, MT-ND3, CYP2E1, NOL3, WDR35, FZD1, LRRK2, STX4, BST1, APTX, SPHK2, GPX4, MSRB2, SYK, NDUFS3, DHCR24, NDUFS2, PDGFB, HK2, SLC6A2, RACK1, PTPRN, TOR1A, RPS3, CCNB1, UBE3A, AIFM1, TGFBR2, CYP1B1, MT-CO1, HTRA2, PSEN1, VRK2, TRPC6, SPHK1, FYN, GJB2, HBM, ADAM9, MAPK3, APEX1, AKR1C3, CPEB2, PRNP, PRDX2, AXL, PRDX5, SQSTM1, PRDX4, TANK, NME2, GUCY1B1, CLEC7A, GRIN1, P2RX4, ADNP2, CHD6, PARK7, MACROH2A1, MPO, PLEKHA1, FXN, NRROS, NCF2, ZNF580, PRG3, DHRS2, PDE8A, ETS1, GPX5, UCP2, CAT, ARF4, FOXM1, ARG1, S100A7, FBLN5, NDUFS1, CRYGD, HBA1, MSH2, NEIL1, ALS2, IL10, OGG1, PDLIM1, PTGS2, STAT1, MET, SELENOP, EEF2, XPA, HBG2, RIPK3, TSC1, RHOB, PSMB5, JAK2, SZT2, DUOXA1, CTNNB1, HBB, PPP2CB, ERCC6, PLK3, ARL6IP5, TREX1, TRPM2, CCL19, SIN3A, CYGB, ZC3H12A, PON3, SPR, MAPKAP1, PPP5C, IMPACT, ALDH3B1, FTO, BMP7, NOX3, ZNF622, NOS1, NCOA7, CHUK, WRN, PPP1R15B, GNAI3, VKORC1L1, SIRT5, ALKBH5, LONP1, VNN1, ATP2B4, NOS2, TDG, PID1, SCGB1A1, PDCD10, GPX1, OSGIN1, AATF, HDAC4, GADD45A, AGAP3, TXNRD2, SELENOK, PON2, TPM1, SHMT2, ROMO1, FTH1, NOXO1, ZFP36L2, ATP13A2, AGT, GSTZ1, HSPA1A, NOX5, WNT16, DUOX2, DAPK1, KLF4, DUSP1, BCL2, UCN, PLA2R1, STAT6, DDAH2, RAB27A, EPAS1, ATG5, SH3PXD2A, ICAM1, CCN2, CDKN1A, AREG, MTOR, SLC30A10, SLC7A2, PCNA, ITGB2, GPR37, SCARA3, PDGFD, TYROBP, APOD, MT-ND1, SOD1, MMP8, PENK, MGMT, MECP2, ADPRS, TXNIP, ATP7A, MCL1, MTF1, PYCR1, NR4A2, EIF2S1, F2, CD34, LANCL1, MAPK13, PTPRK, CPS1, NCF4, SLC23A2, FGF8, COL1A1, NR4A3, ECT2, PRKN, NUDT1, CYP1A2, PAX2, PYROXD1, FANCC, EZH2, DDIT4, ADA, POR, SDC1, SLC25A24, FKBP1B, KCNC2, MMP14, FANCD2, FBXO7, NOX4, FOSL1, ANKZF1, PXDN, PKD2, SMPD3, ALAD, GSTP1, ERCC3, SLC8A1, SLC23A1, FUT8, TSPO, SIGMAR1, REST, CCS, RRM2B, SIRPA, ABCD2, P2RX7

Column: pone.0234566.s004.xlsx-S3_Table-Unnamed_3
Caption: GO annotations of the generated data set were compiled from different resources (**S3 Table**)  Genes listed in different gene ontologies.(XLSX)  Click here for additional data file
Genes (338): OGT, PAXIP1, COPB2, DVL3, MBD1, DTL, TUBB, SPO11, SUV39H2, SMC1A, ERCC8, KMT2A, FBXO31, MAPK3, TREX2, FANCE, MUTYH, XRCC5, DNMT1, TRAF4, GEN1, SLX1B, FANCG, MDM2, XRCC3, USP11, PARP3, ZW10, CUL4A, NME1, SETD7, ERCC2, HUS1, BRCC3, CLSPN, RFC2, NABP2, SNRPE, CDK1, RPA2, ENDOV, MSH4, TDG, LIG3, MLH1, SKP1, RAD23B, RPL27, TDP1, RAD17, OGG1, SMUG1, ATRIP, AURKB, AHCY, RAD23A, BRCA1, UVSSA, FANCD2, ALKBH2, UBR5, DCLRE1A, HDAC6, PIAS1, XRCC6, GTF2H1, FANCF, UBE2N, FANCI, RRM2B, CDC50A, TRIP12, PAFAH1B3, XPC, KAT5, CDK12, HSPD1, MTHFD2, HNRNPK, FANCA, ZDHHC17, FEN1, POLG, CKS2, POLL, RFC4, CLK2, SSBP1, DMC1, MRPS12, UBE2T, DDB1, NUDT1, RNF8, CCT4, CANX, RPA1, MMP9, PRIMPOL, SUV39H1, TRIM28, WEE1, MNAT1, MRE11, POLI, CENPE, PMS2, RAD18, NSMCE2, POLQ, RPA4, RECQL4, SHPRH, DCLRE1B, RAD52, DNMT3B, CDC25A, MSH2, UBE2S, HERC2, GTF2H3, XPA, RFC5, DOT1L, PCNA, SPRTN, RAD9A, POLK, MECP2, SMC6, FANCC, ERCC4, RAD51B, PRPF19, RFC3, SSR1, NEIL3, PPP2R5C, NTHL1, WRN, RAD51D, CHAF1A, RAD51, POLE, CDKN3, RMI1, BTRC, EIF4A3, APEX1, ABRAXAS1, RDM1, CCT5, MAPKAPK2, UIMC1, TPX2, SMARCAL1, EHMT1, XRCC4, RBM4, KAT8, TAOK1, ALKBH3, SND1, YWHAE, DNMT3A, HSP90B1, RAD54B, CARM1, EZH2, IFNGR2, GTF2H4, TP53, BAP1, MRPL3, TP53BP1, SEM1, LDHA, POLH, FANCL, BABAM2, FAAP24, RNF4, TOPBP1, HDAC11, RAD1, CHEK1, RFC1, HSPE1, MPG, MAD2L2, MUS81, PARP1, TIMELESS, TOP2A, CBX3, HDAC1, G3BP1, BRIP1, NEIL1, KMT2C, XRCC2, XRCC1, H2AX, TREX1, PSMC4, DNA2, SLX4, CUL1, APEX2, MDM4, RPA3, SETMAR, TUBB2A, RAD54L, SNRPF, TGIF1, SDHC, HDAC10, PRDX4, EME1, UBE2V2, DCLRE1C, MTA2, MBD4, H2AZ1, SOX4, BABAM1, TARS1, POLB, ERCC1, MBD2, PNKP, CRIP1, PTMA, TIPIN, PIAS4, KMT5A, MLH3, UBE2A, LIG4, NCBP2, PRMT1, BLM, NONO, MBD3, RECQL5, PALB2, KDELR2, HLTF, RPL35, CHEK2, KPNA2, E2F5, FAAP20, REV3L, PSMA1, RBX1, ERCC3, POLD1, SMARCA4, MSH6, RBBP8, INO80C, HDAC2, IARS1, TERF2, RPL13, XAB2, NHEJ1, PLK1, PRDX2, SIRT1, CDT1, DUT, REV1, RAD50, DDB2, FAP, MCM3, ERCC5, MDC1, FANCB, FANCM, MPLKIP, HELQ, TDP2, HNRNPA2B1, BUB1, APLF, BARD1, GFUS, NUP205, RAD51C, RECQL, GTF2H5, PARP2, ILF2, POLM, MSH3, SMC5, TTK, ACLY, ATR, FAN1, MSH5, EXO1, CDK7, PRKDC, PAICS, CDC25C, PSME2, CRIP2, HDAC4, KNTC1, CETN2, PCLAF, UNG, TRDMT1, SLX1A, PMS1, BRCA2, CCNH, LIG1, NR4A2, NEIL2, GTF2H2, POLN, TOP3A, APTX, MGMT, COL1A2, UBE2B, RNF168, ATM, ERCC6, MMS19, NBN, MANF

Column: pone.0234566.s004.xlsx-S3_Table-Unnamed_4
Caption: GO annotations of the generated data set were compiled from different resources (**S3 Table**)  Genes listed in different gene ontologies.(XLSX)  Click here for additional data file
Genes (360): GCLM, GGT7, BAG5, DPEP1, GPX6, BRF2, DUOX1, GSS, GPX8, CCN6, CYB5R4, MSRB3, ETV5, MBL2, ACE2, ALKBH1, KDM6B, HSF1, MGMT, GPR37, CYP1A1, MAPT, KPNA4, CAV1, COX4I2, MAPK9, AXL, CYCS, HBZ, MMP3, CPEB2, CRYAB, ABCD2, MAPK3, VAMP8, MSH2, MPO, ALB, ZBTB17, GBF1, MAP1LC3A, MGST3, WDHD1, FTH1, ATF4, ERCC3, HGF, ANXA1, ARG1, HBG1, MAPK8, IL10, MDM2, MB, MELK, CASP3, LIAS, ATP5IF1, LCN2, KLF2, ADA, ZW10, CCNA2, DUOXA1, CTNNB1, MAPKAP1, HK2, CCN1, AGAP3, AKR1C3, HSPA1B, ABCD1, ATG5, G6PD, KLRK1, MAPK14, IL1B, GADD45A, YWHAG, KLF4, CD47, ENDOG, BMP7, MAPK13, ETS1, MCL1, GNAO1, ECT2, HYAL2, HIF1A, FYN, BNIP3, FOXO1, CRP, DUSP1, MSRA, CCS, LANCL1, AKT1, DHFR, ERCC6L2, F2RL1, FBXO7, ASS1, ATP2B4, CYBB, FOXO3, CFLAR, BTK, JAK2, BCR, CLU, YWHAB, ATP2A2, GPX2, CAPN2, AGXT2, LONP1, MGAT3, AOX1, EIF6, CCL19, GSTZ1, MMP8, HNRNPD, ANKZF1, COQ7, ABCC2, HDAC4, GPX5, ACOX2, CTNS, GCHFR, CAT, AGTR1, ZWINT, CA3, HBQ1, ZRANB2, MACROH2A1, GPR37L1, HP, MPV17L, CDK1, DDAH2, EGLN1, BAK1, HBB, COL1A1, MICB, BECN1, WEE1, CYBA, FPR2, GLA, IMPACT, ERCC1, FBXW7, AIF1, ALOX12, UCK2, KCNC2, DHCR24, MGST1, GSTP1, EGFR, FABP1, DDAH1, ADGRB1, CPS1, GATA4, UBE2T, CYGB, HSPB1, LRRK2, APEX1, FTO, MSRB2, GNAI3, MCTP1, ATG7, UGGT1, AQP1, ERCC2, YWHAZ, HDAC6, DHRS2, HYAL1, CD34, CYP2E1, ANKRD2, CDK2, AREG, GRIN1, GPX4, MT3, MECP2, YWHAE, DUOX2, YWHAH, C19orf12, EDN1, HBD, ERCC6, AGT, HBA1, GLS2, ADPRS, ICAM1, CLN8, ARF4, IFNG, BCL2, MMP9, HBG2, CHUK, ARG2, GPX3, AATF, DDIT4, HMOX2, BTG1, ADIPOQ, MAPK1, CD38, KHSRP, HBE1, EPHX2, ALDH3B1, KCNA5, EEF2, GPX7, FKBP1B, HDAC2, MAP3K5, ARL6IP5, GLRX2, FER, ITGB2, EZH2, FOXM1, GSKIP, JUN, LPO, FBLN5, TUBGCP3, UBE2C, ACP5, ADNP2, CRK, CBX8, INSR, GRB2, ATP13A2, EIF2S1, ATOX1, MET, FOS, BAD, CDKN1A, APP, WEE2, CCR7, BMAL1, HSPA1A, ABL1, IMMP2L, GCLC, GUCY1B1, BST1, DAPK1, GJB2, APOE, BID, AIFM1, AK4, ALS2, APTX, HSP90AA1, INAVA, APOD, CRYGD, CCN2, IPCEF1, DNAJC15, FZD1, GSR, MAPK7, TYMS, ALKBH5, EPAS1, ANGPTL7, APOA4, CYP1B1, IDH1, CCL5, DUOXA2, IL6, KRT1, ATRN, MMP2, FGF8, CCNB1, HTRA2, DGKK, F2, LEP, GNAI2, HNRNPM, MAOB, ALKBH2, GPX1, CX3CR1, BCO2, BRCA1, ERCC8, FXN, UBE2S, CD177, HAO1, ATP7A, FANCD2, HBM, EPX, ITGAM, FANCC, CHRNA4, DNM2, AGTR2, UQCRH, HSP90AB1, CYP1A2, ETFDH, INS, DRD5, MEAK7, TUBGCP2, HMOX1, ERO1A, ADAM9, CLEC7A, ACOD1, ALAD, CAMKK2, ALKBH3, BIRC2, MPV17, LDHA, FOSL1, CD36, CHD6, MMP14, ARNT, GTF2I, DIABLO, YWHAQ, GCH1, IL18RAP, IFI6, FUT8

Column: pone.0234566.s004.xlsx-S3_Table-Unnamed_5
Caption: GO annotations of the generated data set were compiled from different resources (**S3 Table**)  Genes listed in different gene ontologies.(XLSX)  Click here for additional data file
Genes (587): CAV1, NOS2, PYCARD, CTNNB1, TNFSF8, GSTO1, IGFBP5, RAF1, MYO18A, NLRP3, CD40, NTRK1, MPO, VEGFC, RHOB, DAPK3, FOXL2, BAG2, MAP3K7, STK24, HMGB2, GAB1, YARS1, ABL1, C9, HDAC1, BNIP2, JADE1, NCKAP1, GULP1, BFAR, TNFSF18, TNFRSF25, CARD11, MAP3K5, PTGIS, COLEC11, LTB, CASP7, FAIM2, TNFRSF11A, MAPK4, F2, PRKCA, PTH, STK17A, API5, YWHAG, CAPN1, YWHAE, APEX1, CASP14, CAPN10, ZNF443, IKBKG, BCL7B, BCL2A1, TNFRSF1B, ZNF346, TNFSF13, CDC25A, ENC1, SON, XIAP, PTEN, GPR65, TNFRSF11B, TNFRSF17, STK17B, CD70, DAP, RBL2, CUL1, PRKCZ, ANGPTL4, IFNB1, LYZ, BCL11B, SPIN2A, EMP1, DUSP6, MAPK14, MYB, APAF1, RBBP6, LIMS1, MAP2K4, PMAIP1, GML, TNFRSF4, EP300, CDK11A, PTGER3, GPX1, SGK1, CCAR2, DUSP22, C5, NPM1, PPP1R13B, GRB2, HRK, IGF1R, EDAR, TMBIM6, CLN3, C8G, TNFRSF14, BBC3, TNFSF13B, CDKN2A, HDAC3, PDCD11, ERCC2, SCARB1, CRADD, RNF34, NUPR1, EMP3, BAD, AGTR2, BLCAP, MAP2K6, C8A, RIPK3, PPP1R15A, CD40LG, MYBL2, HTT, CHUK, TLR2, GZMA, CDK5RAP3, EXOC3L1, SETX, PTK2, TAOK1, MAP2K1, STK3, TP73, TNFRSF1A, TNFAIP1, NUDT2, E2F3, CIDEB, EBAG9, NOS1, MOAP1, VEGFD, KDM5A, BCL10, XKR9, PDCD2, PGLYRP2, CASP1, NAIP, IL1A, IAPP, PRDX5, BAX, AKT2, BEX3, EMP2, RIPK2, TNFSF11, BAG4, CASP2, TRAF4, BIRC2, BCL2, TRAF1, NOL3, TDP2, SMNDC1, NGF, YWHAB, DAP3, CD2, NLRP2, MDM4, AKT3, FOSL2, MCL1, CBX4, DAD1, AIF1, HSPE1, APTX, AIFM2, YWHAZ, PDCD5, CASP6, TNFRSF10C, IL3RA, PTPN13, MAPK1, PDCD6, AVEN, IL6, SPATA3, CD14, ATRAID, MTCH1, MMD, BCL6, FADD, APLP1, TNFSF10, NDUFA13, CD180, BIRC6, PARP4, GSR, BCAP29, DAPK1, FOXO1, RIPK1, DICER1, IFNA2, CARD18, NOD2, ERN2, PTK2B, CARD8, CASP5, PAM16, PDCD4, DNM1L, NFKB2, TNFAIP6, DCC, CAAP1, FASLG, LTBR, TNFSF4, LRP1, FASTK, DNASE1L3, NLRP12, AHR, IL24, JUN, P2RX1, CGRRF1, RAD23B, AATF, AIFM1, DNASE1, TNFAIP8, CD5L, PERP, PSEN2, TNFSF12, VEGFB, BCAP31, MYC, CNR2, ARID4A, CCAR1, PPM1F, HSPA5, TANK, SSTR3, DUSP7, BARD1, XKR7, PSEN1, MAPT, RB1, MAPK12, GDNF, BCL2L11, ATM, GSTM1, RBBP4, ATG5, SIAH1, CUL3, GSK3B, CYC1, TRAF3, BNIP3, XKR8, DAXX, FAP, SFRP2, SOCS3, PRKAA1, TNFRSF18, TNFRSF10D, PIK3C2G, PGLYRP1, MAP3K3, BIRC7, IRF1, NGFR, TP63, HSF1, TNFRSF10B, TRAF5, FOXK2, BCL2L2, E2F1, CTNNAL1, BABAM2, RELA, NFKBIE, CASP9, MADD, MAGEH1, IER3, NRG2, MDM2, BTK, YWHAH, IL2, BOK, TNFSF14, TIMP3, TP53AIP1, TP53BP2, FAS, CTSD, RBL1, PAK1, CGB3, GADD45A, TNFRSF10A, CD28, TNFSF9, CASP8AP2, VDAC1, TRAF2, UNC13B, DFFB, CECR2, CD27, PTGS2, MAP3K14, FCMR, PAX3, H1-0, IL1B, CASP3, HSP90B1, GSTT2, CDK11B, BIRC3, IGFBP6, CUL4A, KALRN, TNFSF15, ADORA2A, CSRNP1, CLDN5, BCL3, IL17A, TP53, GAS2, PDCD1, POR, CAPN11, JUND, PTPN6, CSE1L, CIDEC, C7, IGF2, ERCC3, SOCS2, BDNF, TNFRSF19, HTATIP2, FOXO3, FXR1, TXNL1, BCLAF1, TNFRSF21, HMGB1, TRAF6, C8B, ENDOG, ARFIP2, PHLDA2, DNASE2B, CBL, APP, SFRP1, SHARPIN, LGALS1, CAPN9, DNAJA3, PDE1B, BRCA1, WDR3, TGFB1, PAK2, RNF7, EIF4G2, NTF3, ZC3H12A, TRIM35, C6, AEN, RTEL1, CIDEA, DPF1, DLC1, NME3, CASP4, EIF2AK2, PPP2R1B, IL3, SEMA4D, CARD6, MAP3K10, TNFRSF6B, RFPL1, FEM1B, SERPINB2, PRF1, CNTF, RAD21, SFRP5, CUL5, STPG1, BAG1, ACVR1C, CNR1, TESMIN, CSRNP2, ESPL1, SIVA1, TRIB3, IGF2R, YWHAQ, NFKBIB, MAEA, NLRC4, BCL2L13, BAG5, BCL2L10, PRDX4, GADD45B, MALT1, TESK2, NMNAT1, NAIF1, CCL2, PDCD10, CARD9, TFDP1, ADAM17, GADD45G, PAWR, DEDD2, SNCA, FANCA, TRIAP1, TNFAIP3, RPS3, PDCD2L, BCL2L14, GCG, IKBKB, IGFBP2, BIK, CASP10, MAPK10, MAPK8, DNASE2, TOP2A, KPNB1, LY86, ZRANB1, TNFAIP2, LITAF, DIABLO, CD38, NLRP1, ADORA1, BAG3, CDKN2D, PTRH2, NOD1, RELB, EXOG, XKR4, GSN, CASP8, F2R, TNFRSF12A, TRADD, BAK1, CAPN6, CLU, AKT1, MAPK7, GZMB, AIFM3, TNF, TAX1BP1, CFLAR, CARD10, TIAL1, RHOA, IGFALS, PAX7, SPP1, MMP9, GPX4, TP53I3, E2F5, PRKCE, RBBP5, AREL1, PARP1, HTRA2, NME6, BRAF, LALBA, IGFBP4, DPF2, JUNB, LTA, STAT1, TNFRSF9, KPNA1, DDIAS, CUL2, RTN4, BECN1, ATG12, TNFRSF8, BNIP1, DDX41, MAP3K1, DOCK1, NUP62, CARD14, TFDP2, FZD3, PML, MAPK8IP2, NME5, SIPA1, DEDD, GPER1, NFKBIA, ALOX12, CRIPTO, NFKB1, SIRT2, CAV2, BCL2L12, TIA1, ERN1, CDKN1A, GSTP1, S100B, BMP4, CYCS, ARHGEF6, BIRC5, BID, EI24, GZMH, ACIN1, GZMM, ADRA1A, IL10, BCL2L1, TRAIP, MX1, SOD1, IL2RA, DDIT3, FAF1, RFFL, MAP2K5, DFFA, IL10RB, MRPS30, CSRNP3, DAPK2, SPHK2, XKR6
